Paper: PMC11224645
Gene lists read by software from the paper's tables and supplementary files (Rummagene). Names were converted to human gene symbols, whatever the organism studied; row order is not kept.

Column: Table1.DOCX-0-Symbol
Genes (15): APOB, PLIN2, ENO1, FABP4, IL18, SOAT1, BCL6, HK1, ACOX1, FAS, MLXIPL, DGAT2, SCD, CPT1A, ACAD11
